Source: Rummagene, which extracts columns of genes from supplementary tables. Genes are given as human symbols even where the study used another organism, and not in the table's order.

Genes (19): ADAM8 ADAR CD74 ANXA1 B2M APOD A2M ADAM17 BCL10 CHGA IFNG CAMK4 CEBPG CX3CR1 ANXA3 ADORA2B CD247 BTN3A2 C3
Column: 41419_2024_6873_MOESM2_ESM.xls-Supplementary_Appendix_1-B2M

Genes (23): CCL3 CPLX2 CD55 CALR HLA-DQB2 B2M CCL19 CD28 C3AR1 CCL5 ADORA2B CD86 CD274 AICDA C3 CCL2 CLEC2A HAVCR2 BCL10 BTN3A3 ACVR1B CD6 CD36
Column: 41419_2024_6873_MOESM2_ESM.xls-Supplementary_Appendix_1-CAMK2A

Genes (20): CCR2 CX3CR1 CHGA CORO1A CCR4 CD3D CHID1 CCL5 CD36 ALCAM BATF2 CANX HMGB1 ACVRL1 GATA2 CADM1 GATA3 CD74 AGER CX3CL1
Column: 41419_2024_6873_MOESM2_ESM.xls-Supplementary_Appendix_1-CAMK2B

Genes (23): FFAR2 BST2 CUEDC2 HLA-DRB1 BAK1 AGT LBP GZMB CD46 IDO1 IRF1 FCER1G ANXA1 CD80 DENND1B KIT FOXJ1 CPLX2 CYP19A1 CCR2 CD4 CD74 CD3E
Column: 41419_2024_6873_MOESM2_ESM.xls-Supplementary_Appendix_1-CAMK2D

Genes (22): STAT1 ITGB2 HLX IL33 FOXP3 CD74 PRKCE CD55 CBL KIR3DL1 CCR7 DLG1 HLA-DRB5 CX3CR1 CD3G C1S AGTR1 LAT F2RL1 GBP5 BATF GPRC5B
Column: 41419_2024_6873_MOESM2_ESM.xls-Supplementary_Appendix_1-CD44

Genes (23): GPSM3 IDO1 GAS6 CD4 SBNO2 KLRC2 CNR1 C3 MIF BCL10 HLA-DQA1 CCL7 CD80 IL12B CD8A JAM3 HAVCR2 LAT2 CASP1 IL4R GZMA DOCK2 FCER1G
Column: 41419_2024_6873_MOESM2_ESM.xls-Supplementary_Appendix_1-CIITA

Genes (24): HLA-DQB1 LBP IL12RB1 CCR1 CRTAM KLRD1 NR4A3 IL17A CCL1 GZMB CASP8 BCL3 ICOS SYK CD86 IL10 IL6 LYN CSK CD8B HSPD1 CREB3L3 FCER1G FFAR2
Column: 41419_2024_6873_MOESM2_ESM.xls-Supplementary_Appendix_1-FCGR1A

Genes (23): FFAR3 IL23A IL4 MILR1 GZMH CIITA HLA-DPA1 KLRF2 CTSC BCL6 GATA2 F12 TICAM1 ACOD1 CCRL2 CTLA4 IL17B CD14 CCL11 IL31RA NLRP3 PPBP SEMA7A
Column: 41419_2024_6873_MOESM2_ESM.xls-Supplementary_Appendix_1-FCGR1B

Genes (23): IL17F FZD5 HAVCR2 PRF1 CCL13 HLA-DPB1 TLR3 LYST IL23R MRGPRX2 CREB1 IL4 FCER1A LTA SPON2 CD36 BTK S100A8 CD47 LGALS9 CTSH GRB2 NOD2
Column: 41419_2024_6873_MOESM2_ESM.xls-Supplementary_Appendix_1-GBP1

Genes (23): FCER1G TLR4 TNF LYN IL17RA CD74 PRKCZ KIT CCL14 CD38 DENND1B HLA-DQA1 HLA-DRA MICA HMGB1 TYROBP IL27RA BTLA GATA3 NR4A3 S100A9 GNLY CTSB
Column: 41419_2024_6873_MOESM2_ESM.xls-Supplementary_Appendix_1-GBP2

Genes (19): KIT CCL15 NLRP10 MICB GPRC5B CXCL9 TGFB1 HLA-DQA2 CD44 FFAR2 MR1 CTSL PIK3CD DLG1 IL17RC BTN3A1 RARA HLA-DRB1 CMPK2
Column: 41419_2024_6873_MOESM2_ESM.xls-Supplementary_Appendix_1-GBP4

Genes (18): PIK3CG RIPK2 HLA-A NOD2 BTN3A2 HLA-DRB1 CCL16 EMP2 LEP PRDX1 RSAD2 LAT CNP FFAR3 CTSS ICOS CXCL10 CD9
Column: 41419_2024_6873_MOESM2_ESM.xls-Supplementary_Appendix_1-GBP5

Genes (18): SIRT1 PLA2G3 HLA-DRB3 MALT1 ICOSLG PTPN6 TNFSF4 HLA-A BTN3A3 IL1B CNTFR CSF1 CCL5 CCL18 FOXP3 SLC11A1 LAT2 MAPK14
Column: 41419_2024_6873_MOESM2_ESM.xls-Supplementary_Appendix_1-GBP6

Genes (16): CCL2 SLAMF1 IL6 BTNL8 LBP CXCL10 HLA-B RASGRP1 GATA3 SOCS5 MAP3K7 RAB27A HLA-DRB5 CRLF2 IL2 MEFV
Column: 41419_2024_6873_MOESM2_ESM.xls-Supplementary_Appendix_1-GBP7

Genes (15): GNL1 CXCL11 IL6ST LYN HLA-C RAET1E LCK MIF NOD2 CSF1 S100A13 ITK CCL23 SLC11A1 C1QA
Column: 41419_2024_6873_MOESM2_ESM.xls-Supplementary_Appendix_1-HLA-A

Genes (15): NOS2 CCL24 MILR1 SERPINB9 LCK CSF2 HLA-DMA KLKB1 C1QB DDX60 PDCD1 TLR2 NLRP3 ICAM1 RAET1G
Column: 41419_2024_6873_MOESM2_ESM.xls-Supplementary_Appendix_1-HLA-B

Genes (14): PDCD1LG2 HLA-DMB PIK3CA NPY5R IL31RA CSF2RA SNAP23 CCL26 C1QBP PER1 RAET1L NR4A3 MRGPRX2 DHX58
Column: 41419_2024_6873_MOESM2_ESM.xls-Supplementary_Appendix_1-HLA-C

Genes (11): HLA-DOA SLAMF7 EIF2AK2 NR4A3 PIK3R1 CCL3 C1QC CSF2RB OSM IL4 PRKCZ
Column: 41419_2024_6873_MOESM2_ESM.xls-Supplementary_Appendix_1-HLA-DPA1

Genes (11): PTPN11 RSAD2 HLA-DOB TUBB PI4K2A JAG1 OSMR ELF1 CSF3R C1R CCL3L1
Column: 41419_2024_6873_MOESM2_ESM.xls-Supplementary_Appendix_1-HLA-DPB1

Genes (11): PIK3CD EPSTI1 TRA CCL3L3 SASH3 PIK3CG KDM5D HLA-DPA1 CXCL1 TUBB4B C1RL
Column: 41419_2024_6873_MOESM2_ESM.xls-Supplementary_Appendix_1-HLA-DQA1

Genes (10): PLA2G4A MICA HLA-DPB1 CXCL10 MVB12A CCL4 ULBP1 PIK3CG C1S SEMA7A
Column: 41419_2024_6873_MOESM2_ESM.xls-Supplementary_Appendix_1-HLA-DQA2

Genes (10): SPON2 TENT5A HLA-DQA1 PLA2G3 PTGER3 CXCL11 C2 CCL4L2 MICB ULBP2
Column: 41419_2024_6873_MOESM2_ESM.xls-Supplementary_Appendix_1-HLA-DRB1

Genes (10): PPBP CCL5 ULBP3 PTGS2 CXCL13 CMTR1 TLR4 MYO1G HLA-DQA2 C3
Column: 41419_2024_6873_MOESM2_ESM.xls-Supplementary_Appendix_1-HLA-DRB3

Genes (10): CXCL3 TNFRSF14 RAB27A PRKCE TAC1 UNC13D GBP2 CCL7 HLA-DQB1 C3AR1
Column: 41419_2024_6873_MOESM2_ESM.xls-Supplementary_Appendix_1-HLA-DRB5

Genes (10): TNF C4A TNFSF4 GBP4 HLA-DRA VAMP2 PYCARD CXCL9 CCL8 RAET1E
Column: 41419_2024_6873_MOESM2_ESM.xls-Supplementary_Appendix_1-HLA-F

Genes (9): C4B GMPR PYDC1 RFTN1 TRAF2 HLA-DRB1 CCR2 TNFRSF11A DNTT
Column: 41419_2024_6873_MOESM2_ESM.xls-Supplementary_Appendix_1-HLA-G

Genes (9): TNFSF11 EBI3 C4BPA CCR7 RASGRP1 TRAF6 SLAMF1 HLA-DRB3 HERC6
Column: 41419_2024_6873_MOESM2_ESM.xls-Supplementary_Appendix_1-HLA-K

Genes (8): SLC11A1 C4BPB FAS CD28 S100A13 HLA-DRB4 TRIM6 HLA-C
Column: 41419_2024_6873_MOESM2_ESM.xls-Supplementary_Appendix_1-ICAM1

Genes (7): HLA-DRB5 SBNO2 CD47 WNT5A GRB2 C5 IFI27
Column: 41419_2024_6873_MOESM2_ESM.xls-Supplementary_Appendix_1-IFNG

Genes (7): HAX1 HLA-E CD6 XCL1 IFI30 C6 SLAMF1
Column: 41419_2024_6873_MOESM2_ESM.xls-Supplementary_Appendix_1-IFNGR1

Genes (6): SNAP23 CDK19 IFI35 HLA-F HMOX1 C7
Column: 41419_2024_6873_MOESM2_ESM.xls-Supplementary_Appendix_1-IFNGR2

Genes (6): STXBP2 IFNAR1 CLOCK HLA-G C8A IFI44
Column: 41419_2024_6873_MOESM2_ESM.xls-Supplementary_Appendix_1-IRF1

Genes (6): HSP90AA1 C8B STXBP3 IFNGR1 IFI44L CNR1
Column: 41419_2024_6873_MOESM2_ESM.xls-Supplementary_Appendix_1-IRF2

Genes (6): C8G CREB3L3 IFIH1 IFNGR2 SYK HSP90AB1
Column: 41419_2024_6873_MOESM2_ESM.xls-Supplementary_Appendix_1-IRF3

Genes (6): C9 IL10RB HSPA1A IFIT2 CX3CL1 TICAM1
Column: 41419_2024_6873_MOESM2_ESM.xls-Supplementary_Appendix_1-IRF4

Genes (6): HSPA1B CADM1 IL12RB1 IFIT3 EDNRA TLR3
Column: 41419_2024_6873_MOESM2_ESM.xls-Supplementary_Appendix_1-IRF5

Genes (6): ETS1 IFITM1 IL13RA1 CAMK4 HSPA1L TYROBP
Column: 41419_2024_6873_MOESM2_ESM.xls-Supplementary_Appendix_1-IRF6

Genes (6): CD1A HSPA2 F12 IFITM2 IL15RA VAMP2
Column: 41419_2024_6873_MOESM2_ESM.xls-Supplementary_Appendix_1-IRF7

Genes (6): IL17RA FABP4 CD1B IFITM3 HSPA4 VAMP7
Column: 41419_2024_6873_MOESM2_ESM.xls-Supplementary_Appendix_1-IRF8

Genes (6): IL15 VAMP8 IL17RB CD1C HSPA5 FCER1A
Column: 41419_2024_6873_MOESM2_ESM.xls-Supplementary_Appendix_1-IRF9

Genes (6): IL18R1 HSPA6 IL4R FCER1G ZAP70 CD1E
Column: 41419_2024_6873_MOESM2_ESM.xls-Supplementary_Appendix_1-JAK1

Genes (5): FFAR2 HSPA8 IL1B CD209 IL7
Column: 41419_2024_6873_MOESM2_ESM.xls-Supplementary_Appendix_1-JAK2

Genes (5): FFAR3 IL1R1 IRF1 CD244 IFI30
Column: 41419_2024_6873_MOESM2_ESM.xls-Supplementary_Appendix_1-LOC441019

Genes (5): IRF2 GBP5 IFNA1 CD27 IL1R2
Column: 41419_2024_6873_MOESM2_ESM.xls-Supplementary_Appendix_1-LOC646981

Genes (5): IFNA10 IRF7 IL2RA GPRC5B CD4
Column: 41419_2024_6873_MOESM2_ESM.xls-Supplementary_Appendix_1-MT2A

Genes (5): CD40LG IL2RG IRF9 IFNA13 GPSM3
Column: 41419_2024_6873_MOESM2_ESM.xls-Supplementary_Appendix_1-NCAM1

Genes (5): IL3RA HYAL2 ISG15 CD46 IFNA14
Column: 41419_2024_6873_MOESM2_ESM.xls-Supplementary_Appendix_1-OAS1

Genes (5): CD55 ISG20 IDO1 IL4R IFNA16
Column: 41419_2024_6873_MOESM2_ESM.xls-Supplementary_Appendix_1-OAS2

Genes (5): IL6 CD6 IFNA17 LAMP3 IL12B
Column: 41419_2024_6873_MOESM2_ESM.xls-Supplementary_Appendix_1-OAS3

Genes (5): IFNA2 LAP3 CD7 IL6ST IL15
Column: 41419_2024_6873_MOESM2_ESM.xls-Supplementary_Appendix_1-OASL

Genes (5): IL7 IFNA21 CD74 LGALS3BP IL17A
Column: 41419_2024_6873_MOESM2_ESM.xls-Supplementary_Appendix_1-PIAS1

Genes (5): IL17B IFNA4 LPAR6 IL9R CD79A
Column: 41419_2024_6873_MOESM2_ESM.xls-Supplementary_Appendix_1-PML

Genes (5): LY6E INHBE CD79B IFNA5 IL17F
Column: 41419_2024_6873_MOESM2_ESM.xls-Supplementary_Appendix_1-PRKCD

Genes (5): CD84 IFNA6 MOV10 IRF1 IL17RA
Column: 41419_2024_6873_MOESM2_ESM.xls-Supplementary_Appendix_1-PTAFR

Genes (5): IRF9 MX1 CD86 IL17RB IFNA7
Column: 41419_2024_6873_MOESM2_ESM.xls-Supplementary_Appendix_1-PTPN1

Genes (5): NCOA7 IL17RC IFNA8 CD8A ITGA4
Column: 41419_2024_6873_MOESM2_ESM.xls-Supplementary_Appendix_1-PTPN2

Genes (5): ITGB3 NMI IL18 CD8B KIR2DL1
Column: 41419_2024_6873_MOESM2_ESM.xls-Supplementary_Appendix_1-PTPN6

Genes (5): NUB1 IL1B JUN KIR2DL2 CD8B2
Column: 41419_2024_6873_MOESM2_ESM.xls-Supplementary_Appendix_1-SOCS1

Genes (5): OAS1 KIR2DL3 CFI LEPR IL33R
Column: 41419_2024_6873_MOESM2_ESM.xls-Supplementary_Appendix_1-SOCS3

Genes (5): IL2 OASL CLEC10A LTB KIR2DL4
Column: 41419_2024_6873_MOESM2_ESM.xls-Supplementary_Appendix_1-SP100

Genes (5): KIR2DL5A LTBR IL21 CLEC4A OGFR
Column: 41419_2024_6873_MOESM2_ESM.xls-Supplementary_Appendix_1-STAT1

Genes (5): KIR2DS1 MAP3K8 CLEC4C PARP12 IL23A
Column: 41419_2024_6873_MOESM2_ESM.xls-Supplementary_Appendix_1-SUMO1

Genes (5): IL33 CLEC4D KIR2DS3 MYD88 PARP14
Column: 41419_2024_6873_MOESM2_ESM.xls-Supplementary_Appendix_1-VCAM1

Genes (5): OSMR CLEC4M PARP9 IL6 KIR2DS4
Column: 41419_2024_6873_MOESM2_ESM.xls-Supplementary_Appendix_1-Unnamed_64

Genes (5): CLEC6A PLSCR1 IL6ST PDGFC KIR2DS5
Column: 41419_2024_6873_MOESM2_ESM.xls-Supplementary_Appendix_1-Unnamed_65

Genes (5): PF4 CLU ITGA2 PNPT1 KIR3DL1
Column: 41419_2024_6873_MOESM2_ESM.xls-Supplementary_Appendix_1-Unnamed_66

Genes (5): HELZ2 PIK3R5 JAK2 CR1 KIR3DL2
Column: 41419_2024_6873_MOESM2_ESM.xls-Supplementary_Appendix_1-Unnamed_67

Genes (5): PIM1 KLKB1 KIR3DL3 CR2 PROCR
Column: 41419_2024_6873_MOESM2_ESM.xls-Supplementary_Appendix_1-Unnamed_68

Genes (5): CRTAM PSMA3 PLA2G2A KLRC1 LBP
Column: 41419_2024_6873_MOESM2_ESM.xls-Supplementary_Appendix_1-Unnamed_69

Genes (5): PTPN1 LPL PSMB8 KLRC2 CSK
Column: 41419_2024_6873_MOESM2_ESM.xls-Supplementary_Appendix_1-Unnamed_70

Genes (5): PSMB9 PTPN11 LTA CTLA4 KLRC3
Column: 41419_2024_6873_MOESM2_ESM.xls-Supplementary_Appendix_1-Unnamed_71

Genes (5): PSME1 MAPK13 CTSC KLRC4 PTPN2
Column: 41419_2024_6873_MOESM2_ESM.xls-Supplementary_Appendix_1-Unnamed_72

Genes (5): KLRD1 PSME2 NLRP12 REG1A CTSH
Column: 41419_2024_6873_MOESM2_ESM.xls-Supplementary_Appendix_1-Unnamed_73

Genes (5): RIPK2 CTSL LGMN SOCS1 NOD2
Column: 41419_2024_6873_MOESM2_ESM.xls-Supplementary_Appendix_1-Unnamed_74

Genes (5): LTA STAM2 CXCL13 OSM RSAD2
Column: 41419_2024_6873_MOESM2_ESM.xls-Supplementary_Appendix_1-Unnamed_76

Genes (5): RTP4 NFYA OSMR STAT1 DBNL
Column: 41419_2024_6873_MOESM2_ESM.xls-Supplementary_Appendix_1-Unnamed_77

Genes (5): STAT2 DCLRE1C PDE2A SAMD9 NFYB
Column: 41419_2024_6873_MOESM2_ESM.xls-Supplementary_Appendix_1-Unnamed_78

Genes (5): PIK3CG SAMD9L DENND1B STAT3 NFYC
Column: 41419_2024_6873_MOESM2_ESM.xls-Supplementary_Appendix_1-Unnamed_79

Genes (5): PDIA3 SELL TGFB1 PLA2G2A DLG1
Column: 41419_2024_6873_MOESM2_ESM.xls-Supplementary_Appendix_1-Unnamed_80

Genes (5): EBI3 PLA2G4A SLC25A28 TLR2 PSME1
Column: 41419_2024_6873_MOESM2_ESM.xls-Supplementary_Appendix_1-Unnamed_81

Genes (5): CRACR2A TNF PLA2G7 PSME2 SP110
Column: 41419_2024_6873_MOESM2_ESM.xls-Supplementary_Appendix_1-Unnamed_82

Genes (5): PSME3 PTGER3 STAT2 TNFRSF12A EIF2AK4
Column: 41419_2024_6873_MOESM2_ESM.xls-Supplementary_Appendix_1-Unnamed_83

Genes (5): PTGER4 TNFRSF1A EMP2 TAP1 RFX5
Column: 41419_2024_6873_MOESM2_ESM.xls-Supplementary_Appendix_1-Unnamed_84

Genes (5): PTGS2 ADGRE1 RFXANK TDRD7 TNFRSF1B
Column: 41419_2024_6873_MOESM2_ESM.xls-Supplementary_Appendix_1-Unnamed_85

Genes (5): RFXAP EOMES RPS19 TNFRSF21 TMEM140
Column: 41419_2024_6873_MOESM2_ESM.xls-Supplementary_Appendix_1-Unnamed_86

Genes (47): ACAA1 PAX6 TFF1 PDHA2 PTPRC CYP1A1 SHH PCNA SLC19A1 JAG1 CDH16 TGFBR1 ACTA1 POLR2H AURKA MAPK8 CXCL10 ARCN1 MYC SOCS2 VCAN CDKN1A TJP1 GREB1 KLK3 PGK1 F2 MX1 GSR IL4R STAT1 NDUFS3 FDPS ALAS2 NXF1 SCP2 CASP3 FADS1 ARHGEF2 ATF4 ACTN1 B4GALT1 ABCD3 COL3A1 FABP4 ANGPTL4 C2
Column: 41419_2024_6873_MOESM3_ESM.xls-Supplementary_Appendix_2-JUNB

Genes (48): CISH RHCG SLC6A8 ACAA2 IL12B PDK1 PROC CA12 DDIT4 PPOX UQCRB SMAD7 TSSK2 ISG15 C1S PSMD8 IL6ST ADIPOQ NEUROD1 COL5A2 HERPUD1 POLR2A NFIB BTG2 MRTO4 CYP51A1 CLASP1 CCNA2 NHERF1 CASP9 TNNI2 KLK2 PTCH1 ABCD3 ALDOA BRCA2 POSTN NOTCH3 CCL2 FAH ITGA2 TMED10 PIK3R3 SPTBN2 PRDX2 ACOT8 CLDN7 CTNNB1
Column: 41419_2024_6873_MOESM3_ESM.xls-Supplementary_Appendix_2-CXCL2

Genes (48): C1S CALR DCXR BAK1 FSTL1 CCP110 NOTCH2 POLR2G CCL5 TOP2A PIM1 FECH IDI1 OAS1 SLC27A2 ACTN3 IFIT1 DFFA MYL1 SPRY2 TGFBR3 ACOX1 TMEM97 PPARG NHERF1 MDM2 KIF11 GRB2 TGFB1 ACSL3 ISL1 TPD52L1 MAL COPB2 FGFR3 TNP1 PSMD7 STAT1 CFB NDUFS2 GBE1 COL5A1 TXNRD1 NRCAM PARN ACADL ENO1 JAG2
Column: 41419_2024_6873_MOESM3_ESM.xls-Supplementary_Appendix_2-ATF3

Genes (49): ACADM PIAS1 FDFT1 MX1 CENPE POLR2E LIPE CASP7 FPR1 HBEGF NRP1 CCNB2 TNNC1 ACSL1 NOTCH1 SDHA HMBS CLDN19 APH1A MMP14 IL1R1 LRPAP1 CDC5L IL12A SOD1 NOS1 IFIT3 PFKL IL2RA CCNG1 RRP9 LYPD3 FBN1 CYP1A2 RAB14 NKX2-2 SET KIF23 NFKBIB C1R HK2 MYB SMURF2 TPI1 ZPBP EXOSC4 TFPI HSD3B7 PRSS23
Column: 41419_2024_6873_MOESM3_ESM.xls-Supplementary_Appendix_2-NFKBIA

Genes (49): GCLC ALDOA SNRPA1 FAS HES1 CCL20 DLL1 DHCR7 GYPB PFKP HSPA2 POLR2J IFIT3 COL1A1 PGK1 PKHD1 DPEP3 CAMKK2 ATP7A PDE6B CSF2RB CKS2 TNNC2 CD3E ANXA9 DGAT1 ALS2 DLG1 GSTA3 MMP16 ACOT8 STC1 PES1 PCSK1 CFLAR SERPINE1 RBP4 TNFRSF4 CENPA F10 SCG2 MAP2K6 SMURF1 HSP90B1 IFI44 CA12 UQCRC1 HSD17B4 ECH1
Column: 41419_2024_6873_MOESM3_ESM.xls-Supplementary_Appendix_2-TNFAIP3

Genes (47): IFI35 TJP1 PLG ECI2 AXIN2 IL1A LPL ARF6 DCLRE1B AKR1D1 MYH3 ACOX1 CCND1 XBP1 HSD11B1 SQLE ADAM2 NDUFA9 NKX3-1 ABCC1 AMOT CD3D RAN NKX6-1 TOB1 SOCS1 BIRC3 ENO2 MAPK9 TFB2M BIRC5 FN1 CYP2J2 IGFBP4 POLR2F ALAD COPB1 SOCS3 BMPR2 CAT SLC7A5 MMP14 ERO1A PDZK1 POLR2H ATP6V0A4 SIDT1
Column: 41419_2024_6873_MOESM3_ESM.xls-Supplementary_Appendix_2-PTGS2

Genes (48): VEGFA GADD45A POLR2C HMGCS1 NDUFS4 ANXA9 CTSC CPT2 CDC20 CRYBG1 ACTL7B EHHADH C1R CYP27A1 MAP2K5 TNFRSF9 SYBU GPX4 ABCD2 ACSL1 TMPRSS2 SERPING1 FZD1 EXOSC5 CXCL8 MYL11 SKIL AKT1 SLC2A2 COL17A1 LAMP2 UNC5C MYO9B NTF3 IRF7 ALAS1 ALDOB ETV4 EXOSC9 RHD STAT3 CD28 PSEN2 PGM1 SRSF2 COL6A3 DNMT1 PMAIP1
Column: 41419_2024_6873_MOESM3_ESM.xls-Supplementary_Appendix_2-CXCL1

Genes (48): AGGF1 MPO GYPA TUBA4A FZD1 LYN PSEN2 SHROOM2 ALDH3A2 NECTIN1 PF4 OSMR CD36 TNNT3 MAPK1 MYH9 PHLDA3 POLR2K HSPA5 NDUFS1 GLRX ACSL3 PEX1 NDRG1 EGFR G3BP1 SKI IFIT2 CELSR2 GAPDHS RSAD2 XBP1 CTSL DONSON CCL7 NPY1R SERPINE1 ADH1C SCN10A IPO4 NSDHL PLK1 CASP8 GSTK1 SEC11A VEGFA ADGRG1 APPBP2
Column: 41419_2024_6873_MOESM3_ESM.xls-Supplementary_Appendix_2-IER3

Genes (49): DUSP6 IFI44L TTK IL2RG NOTCH4 HSD17B4 HEY1 OAS2 SLC1A5 PLCB4 PDZK1 UGDH TAS2R4 F5 FZD7 NDUFA2 SRPX SERPING1 CLDN9 TUBA3C TUBGCP3 THBD GTF2H3 NDUFAF4 CYP8B1 C4BPB ATF3 MIX23 RRAGD JUN PRDX1 LSS DCX TAP1 EED HCLS1 HK2 CENPN ACVR1 MXI1 GPAM TJP3 TNNT2 IGF2R CCL22 STARD7 SELENBP1 PLCG1 COL1A2
Column: 41419_2024_6873_MOESM3_ESM.xls-Supplementary_Appendix_2-CD83

Genes (49): MMP13 ALDOC PMEPA1 NPM1 ASL NRIP1 DTX1 SPCS1 CDKN2B C2 BMPR1B FGFR1 SCG5 LEF1 MVD GLI1 CPT2 PGR PKM NDUFS8 TAP1 TRIB3 PRC1 PNPLA8 MLYCD MET EXOSC1 CDH3 ADIPOR2 CKAP5 IFITM1 IL18 BLVRB IFNGR1 CASQ2 NOC4L MDGA1 HK2 COPE CCNE1 POLR2D CXCL11 DTNB M6PR PRDX6 LDHC BCL2L11 GINS1 COL4A1
Column: 41419_2024_6873_MOESM3_ESM.xls-Supplementary_Appendix_2-CCL20

Genes (49): SDHB F12 IRS1 ACAA2 GCLM THY1 NQO1 PPT1 F7 CRTAM PEX11A TFRC DDX25 MYC ERCC3 NDC80 SFN LDLR HK2 CTNND1 GSK3B COL4A2 DLL1 CCR7 ACTC1 MAF IFI27 EXOSC5 CYP4A11 MCL1 HTR1D EPHX1 MLPH TYK2 RET RACGAP1 GYPE AXIN1 EIF2AK2 TMEM8B FOXA2 PHLDA1 PHYH ETV5 NCOR2 BUB3 TNFRSF21 GINS4 GPI
Column: 41419_2024_6873_MOESM3_ESM.xls-Supplementary_Appendix_2-CXCL3

Genes (49): ALAS1 HSPB8 EDN1 NKD1 IRF9 DDB2 PTPRM CTSS TM7SF2 TXN MAP2K3 AP3S1 IL2RB SLC27A5 VCAN IL1B CFI GCK ASNS RSAD2 MYOM1 CCND2 SERPINE1 MXI1 H2AZ1 GRPEL1 DDIT3 ETFB PREX1 SLIT1 LDHA DECR1 ZMAT3 IFNG GYPC FZD5 MAST3 MYB THY1 EIF3D SRM PRM2 ITGB2 RETSAT IL13RA1 KIF11 CDH1 FADS1 NNT
Column: 41419_2024_6873_MOESM3_ESM.xls-Supplementary_Appendix_2-MAFF

Genes (49): ARHGEF3 XPO1 JUNB CD3G ACOX1 PA2G4 ICAM1 LIG1 GSTM4 SLC2A1 BET1 AKT2 SPTAN1 ZBTB10 PCSK9 NUSAP1 ARFGAP1 LGMN EPB42 MMP2 MX2 LIMA1 TPBG CYP7B1 DDB2 OASL CD40 ATP5PO SLC27A2 TMEM97 POLR1C CTLA4 MAFB TLR2 ALDOC EGR3 WNT5B MYL4 SOD2 CDK6 IGFBP3 TCP11 SLC6A3 EXT1 AKT3 COL5A2 ECH1 CDKN1A MAML2
Column: 41419_2024_6873_MOESM3_ESM.xls-Supplementary_Appendix_2-NFKB2

Genes (49): XPC ACADM IFRD1 PRDX4 WFS1 SIPA1L1 RAC1 PEX13 CYP27A1 EGR3 PPBP SLC25A10 PLG EIF2AK2 NOTCH1 MYBPH ECI1 EPHB4 EI24 FEN1 KRT19 IRF1 CUL1 IFNGR2 CKS2 EBP CLDN8 PIAS2 DIABLO NFIL3 CXCL9 P4HA1 TGFBI NUMA1 HMGCR FBL INS SLC4A1 ATP5MC3 MAD2L1 GNL3 CLCN3 HEY2 ITGAV VCL SMAD1 CD86 C3 CYP2C18
Column: 41419_2024_6873_MOESM3_ESM.xls-Supplementary_Appendix_2-TNFAIP2

Genes (49): MYH7 SPTBN1 GUSB F9 SPARC PSENEN ARL3 PLOD2 MCM2 RHCE SMAD6 IL10 IFIT2 NOLC1 G0S2 NRP2 KIF2C PAPOLB IL10RB BAX JAG1 NR1D2 RIPK1 CD83 PTS LRIG1 ELOVL5 SCD PERP PEX26 SELENOS ADM PEX14 HADH SHROOM2 NDUFS7 SERPINA5 IL6 ARRB2 AP2S1 PDX1 DCBLD2 PCNA SRPRB TGM1 SPCS3 OAS3 EIF4A1 C1QA
Column: 41419_2024_6873_MOESM3_ESM.xls-Supplementary_Appendix_2-HBEGF

Genes (49): INSIG1 PFKFB1 AGXT GHRL OAZ3 LUM P4HA2 PMVK IL6 KIF2C DDIT4 ABCC8 CYB5A MCM4 KDM4B RHAG POLR2I FABP1 MKI67 AKT1S1 MAML1 KCNJ8 IDH1 MYH8 BIK PDLIM1 PPP1R15A TUBA4A TLE3 NECTIN3 WDR43 OLFM1 CTSO CLTC GABRA3 TNFSF10 CASP1 ATRN ATP5F1A CANX WNT5A UBE2N PCDHB1 IL1B IKZF2 JUNB DNAJB9 SCP2 CXCL10
Column: 41419_2024_6873_MOESM3_ESM.xls-Supplementary_Appendix_2-KLF6

Genes (49): TGIF1 CUL1 TLR2 LYN GZMA FABP2 ACTN2 HSD3B7 ENO1 IL1R2 NPY1R NECTIN2 IRF8 PSAT1 SORBS1 TAL1 AP2M1 PHF7 ANXA2 ACTR2 LAMC1 NGLY1 CTSV THRB PEX7 IAPP MCM5 RABEPK NAP1L1 SUPT4H1 ACOX2 TXNRD2 KAT2A IRF9 TLE1 TSPYL2 TMPRSS6 BCL10 AURKB TAP1 MVK APP KIF5B ATF3 IL1A NDUFV1 PGR PGAM1 IL10
Column: 41419_2024_6873_MOESM3_ESM.xls-Supplementary_Appendix_2-BIRC3

Genes (49): GNPAT GAS1 SP110 TPX2 NOP16 BAX IL3RA GNAI1 FURIN YPEL1 SRP9 MMP9 MCM7 RHOBTB3 UBE2J1 DGAT1 HADH SCNN1A BID ACADS RER1 EPHX1 ADAM9 CD4 JAG1 ADD3 TNFRSF18 LPL PRKAR2A CLDN14 TTK POLD3 COX5B BIRC3 CXCL10 CORO1A IL1R1 CBX3 WNT2 L1CAM PFKP TNNI1 LAMTOR5 NFYA LOX MARCHF8 PYGB ODF1 CROT
Column: 41419_2024_6873_MOESM3_ESM.xls-Supplementary_Appendix_2-PLAUR

Genes (48): LAMC2 SC5D COL3A1 LCK DHRS3 FASTKD4 DTX4 FGF9 PLG ATF3 PROZ ABCD2 TPD52L1 CDKN1A FLOT2 SMAD3 IFI44 ELK4 NEUROG3 KIF1B SMC4 YWHAB CD69 SESN1 RYR2 UQCRH PTPRC SPTB LCAT DDX60 IFNAR1 POLR3GL CRYAB WNT6 G6PD CCT3 MELK CDKN1B XBP1 CALR UCK1 LDHA AK4 CYP39A1 CALM3 HIBCH APC ACRBP
Column: 41419_2024_6873_MOESM3_ESM.xls-Supplementary_Appendix_2-ZFP36

Genes (49): SCP2 CEP250 AREG GDNF ELOVL2 SLC25A17 DDX18 MSRA YBX2 ABCC4 TNFRSF1A P4HA1 FKBP1A GADD45A ECM1 SPP1 UBE2L6 MMS22L ARF1 NKX6-1 KHSRP UROD NCK1 PTCH1 FADS2 BST2 MTHFD2 FDXR MMP1 C1QC C1QBP HMGCL SLC35D1 PLAUR ABCA3 CCN2 NDUFA1 HRAS SAP30 CASP3 POLR3C FOXO1 FAM162A THY1 ICAM1 BUB1 SGCG ATXN1 DCBLD2
Column: 41419_2024_6873_MOESM3_ESM.xls-Supplementary_Appendix_2-ICAM1

Genes (49): GSS VASP XAF1 GTF2B NIP7 NRP1 NAA38 HSD17B11 NCOR2 CENPF MAP3K7 RET CSNK2A2 MYD88 INHBA TIMP1 CAMK1D ATP5F1C U2AF1 PDK1 PAFAH1B1 ADAM19 DECR1 CYP7A1 USP18 PIDD1 MBP NF1 C2 DDIT3 RASGRP1 OCRL TAGLN CAP2 HRC ELOVL5 CCRL2 IL17RB PPARD PMM2 AKAP7 DNAJC3 CFB HBQ1 FADS2 HMGCR PFKFB3 PEX2 AKT3
Column: 41419_2024_6873_MOESM3_ESM.xls-Supplementary_Appendix_2-JUN

Genes (49): UBE2L3 FMO3 HACL1 DKK4 TPBG ACVR1B IDH1 KAT2A CDKN2C DCAF11 POLR1D VEGFA HLA-A GCG RACGAP1 CDC42EP2 TNNT1 OLR1 VLDLR NRIP1 EXOSC2 DPP4 TFPI AMBN ACAA1 RASA1 BMP1 WDR74 SAT1 ICA1 NAA11 PSMB8 AQP9 TMBIM6 SLC2A3 BMPR1A ITGB1 ATP8B1 ATP5F1B ALDH1A3 FAM162A SRXN1 COL7A1 NASP HSD17B7 PRDM2 PIKFYVE SP110 CDKN1B
Column: 41419_2024_6873_MOESM3_ESM.xls-Supplementary_Appendix_2-EGR3

Genes (49): TULP2 TBK1 HAO2 HEYL ERMAP IFIH1 TALDO1 SSBP1 CENPE WARS1 SDC1 NUDT21 TOGARAM1 TSPAN1 BYSL PIPOX TFF1 ITGB2 IDH1 DES LFNG CDKN2A AZGP1 NQO1 BNIP3L LOXL2 HDAC2 ME1 PDGFA ETS2 EFNA5 DPP4 VWF COX7B CSF3R ANXA13 EREG KIF3B HIPK2 FOS CTNNB1 ZYX TNF NCBP2 ASS1 NOP14 MON2 OASL KLK1
Column: 41419_2024_6873_MOESM3_ESM.xls-Supplementary_Appendix_2-IL1B

Genes (49): HSPD1 KLKB1 SCD FGA ACTR3 HLA-DQA1 SDC2 SRSF1 PEX6 PTK2 TAP1 TST SDHD ADAM8 COL6A2 BATF3 DKK1 SERPINA10 ITGB3 OXSR1 EIF2AK1 AEN GSN ACTN4 ABHD2 KIF23 RTN1 HIPK2 EGLN3 ADAD1 BST2 ATF6 MAPT PSMB8 CCDC88A MYOZ1 HSD17B11 MGLL NELFE TPI1 SLC34A3 AKR1C3 PAX4 SREBF2 C3AR1 SKP1 ARFGEF2 NUP205 TFF3
Column: 41419_2024_6873_MOESM3_ESM.xls-Supplementary_Appendix_2-BCL2A1

Genes (49): KLF10 E2F1 HYOU1 SYT13 ITGAV SLPI CRAT PPM1D CLDN4 MLYCD PCYT2 CPOX ALOX12B FKBP4 LGALS3BP CRMP1 TNFSF10 P4HA1 BHLHE40 CYCS SMAD3 SAT1 F11 RYR1 SLCO2A1 REG1A GNA15 TCF7 KIF15 PC SYCP1 CD1D TCP1 MCCC1 GLRX2 PLK4 SOD1 CD59 IFI44L APP TMED2 E2F5 SCNN1A GTF2F1 ORC6 RBX1 SLC22A1 ERO1A UBE2C
Column: 41419_2024_6873_MOESM3_ESM.xls-Supplementary_Appendix_2-PPP1R15A

Genes (49): WNT1 PGLYRP1 CADM3 CALCB ACSS2 BMP2 MCM2 THBS2 CSRP3 CXCL1 GSTM3 PTGER2 MCM6 CR2 GNPAT CMKLR1 CD80 MYD88 IFITM3 NDUFA6 MYH9 PCNA B4GALT7 PRKG2 FOXO3 SLC7A1 PGM1 CASP6 ABAT NAPG RRP9 PCBD1 TCF7L2 DDX4 RAB27A KDM3A GSTO1 THBD BIRC5 ADAR HMOX2 PEX11B DBI SCGN NOP2 ACTR2 SLC27A2 ERCC5 MPP1
Column: 41419_2024_6873_MOESM3_ESM.xls-Supplementary_Appendix_2-ZC3H12A

Genes (49): PPAN PLK4 BTG1 VAV2 LONP2 SQSTM1 PTGER4 LIG1 FURIN NUMB HSPB1 SEMA3B MCM3 GLRX5 CCNG2 HNF1A GCNT1 IDH1 EIF3B VEGFA RETSAT ITPR2 HLA-DRA A2M ARG1 REEP5 ISG20 FGGY HSD3B1 FLNB ENG CNTROB MMP11 ITGA3 FES FBP2 NOP56 COL16A1 MLF1 ADAM12 TMX1 DHCR24 CCND3 ARRB1 DENND5A NDUFAB1 MMP15 ATF3 DDX60
Column: 41419_2024_6873_MOESM3_ESM.xls-Supplementary_Appendix_2-SOD2

Genes (49): FASLG SORD PTTG1 SLC2A1 NOP56 SQSTM1 NF2 LDHA POLE ABCA2 S100A10 ATP2A1 LIF COX8A MMP11 S100A4 TXNIP STXBP1 GBP2 RUNX1 MMP10 PAM PFKP LGALS3BP THY1 IGFBP3 XBP1 BCL2L13 ITIH5 SLC25A4 CELSR1 LFNG CDO1 NF1 IDH1 SPRR3 APC GPER1 TEKT2 ERCC1 NNMT ADAM17 PSMD14 TSPAN5 ADH4 CXXC1 SLC2A4 CSF2RA LAP3
Column: 41419_2024_6873_MOESM3_ESM.xls-Supplementary_Appendix_2-NR4A2

Genes (49): CNTFR NDUFB4 TSC1 IL2RB IRF1 SLC25A10 EGR3 FMO1 SPOCK2 CHGA ATP6V1B1 CDK1 RPS6KA1 CKM DVL2 PHTF2 OSBP2 FIS1 ACO2 PRIM2 SPR PPM1A GBP4 PRKCA SCAMP1 TPM1 SLC19A2 IGFBP1 TMEM158 IL15RA MSX1 CELSR2 SNRPA IL15 LLGL2 TLR1 F8 HAO1 SPATA6 STK39 CHPF RCL1 B4GALT1 ERCC4 RND3 GBE1 GYS1 ETHE1 SUCLG1
Column: 41419_2024_6873_MOESM3_ESM.xls-Supplementary_Appendix_2-IL1A

Genes (49): HLA-G PGK2 XIAP B3GAT3 LGMN SH3GL2 KIF4A PLSCR1 CNOT4 CD44 PPARD ATP5MC1 VTN IRF9 CDC27 TNFAIP3 ANK1 CDH2 IER3 VDR ME1 SERPINH1 EDN1 NPM1 RTN4RL1 IRF8 ACHE GADD45B F10 NAMPT VNN1 CDKN2B PEX16 SVIL PWP1 TPD52 RAB31 POLD4 PEX6 ECH1 GAPDH GPX3 RAD51AP1 AGR2 NEXN DTX2 PLPP3 ALDH9A1 PTPN11
Column: 41419_2024_6873_MOESM3_ESM.xls-Supplementary_Appendix_2-RELB

Genes (48): PHYH TIMP1 SHOX2 HSPA2 APEX1 KRT19 MYOM2 MAPKAP1 DCP2 IDI1 EHHADH CBS NUPR1 PDGFC CNTRL RAB2A PRDM1 CDH1 NRP1 ABCB4 ABCD1 SCAF4 BHLHE40 FAS MMP2 OPRK1 AIMP2 CDH6 NR3C1 TP53 CYC1 NELFB ESPL1 RFC2 NCOA6 ST3GAL6 PSMB9 UPK3B HPN NCSTN NFE2 CTSB PCSK2 MYBL1 CHST12 POR HLA-DMB PML
Column: 41419_2024_6873_MOESM3_ESM.xls-Supplementary_Appendix_2-TRAF1

Genes (49): TXNL4A OLFM1 PSMG1 ADAM15 APOH IL7 ALDH9A1 RPA2 ID1 MYL6B COL11A1 INSM1 ITGB8 NDRG2 FBXW11 YTHDC1 NDUFB6 AHSP RRP12 IL18 GAMT MREG PDIA6 GUSB CDKN2D CTSB HAX1 SERPINA1 ANGPTL4 COG2 GALNT3 HS2ST1 NCOA3 PIM3 HERC6 B2M PML ACSL1 MAD2L1 PLCB1 CCN5 RFC2 CDK5R1 ACRV1 SULF2 HDAC5 NOTCH1 SOD1 TUBGCP5
Column: 41419_2024_6873_MOESM3_ESM.xls-Supplementary_Appendix_2-BTG2

Paper: PMC11237033 (part 1 of 3)
